Paper: PMC11370482 (part 8 of 10)
Gene lists read by software from the paper's tables and supplementary files (Rummagene). Names were converted to human gene symbols, whatever the organism studied; row order is not kept.

Column: media-4.xlsx-HepG2-wt_HDL-1_imputed-Gene; media-4.xlsx-HepG2-wt_HDL-1_imputed-label
Genes (2472): A1BG, A1CF, A2M, AAAS, AAMP, AAR2, AARS1, AARS2, AASDHPPT, AASS, AATF, ABAT, ABCB1, ABCE1, ABCF1, ABHD10, ABHD14B, ABI1, ABI2, ABT1, ACAA1, ACAA2, ACACA, ACAD9, ACADM, ACADS, ACADSB, ACADVL, ACAT1, ACAT2, ACBD3, ACIN1, ACLY, ACO1, ACO2, ACOT2, ACOT7, ACOT9, ACOX1, ACOX2, ACP1, ACP2, ACSF2, ACSL1, ACSL3, ACSL4, ACSL5, ACSM2A, ACSM2B, ACSS1, ACSS2, ACSS3, ACTB, ACTG1, ACTG2, ACTL6A, ACTN1, ACTN4, ACTR1A, ACTR2, ACTR3, ACY1, ADAM10, ADAR, ADD1, ADD3, ADGRG6, ADH4, ADH5, ADI1, ADK, ADNP, ADPRS, ADRM1, ADSL, ADSS2, AFDN, AFG3L2, AFP, AGA, AGFG1, AGFG2, AGMAT, AGRN, AGT, AGXT, AHCY, AHCYL1, AHNAK, AHSA1, AHSG, AIFM1, AIFM2, AIMP1, AIMP2, AIP, AJUBA, AK1, AK2, AK3, AK4, AKAP1, AKAP17A, AKAP8, AKAP8L, AKR1A1, AKR1B1, AKR1B10, AKR1C1, AKR1C2, AKR1C3, AKR7A2, ALAD, ALB, ALCAM, ALDH16A1, ALDH18A1, ALDH1A1, ALDH1B1, ALDH1L1, ALDH2, ALDH3A2, ALDH4A1, ALDH5A1, ALDH6A1, ALDH7A1, ALDOA, ALDOC, ALPK3, AMBP, AMT, ANAPC7, ANGPTL8, ANKFY1, ANKHD1, ANP32A, ANP32B, ANP32E, ANPEP, ANXA11, ANXA2, ANXA3, ANXA5, ANXA6, ANXA7, AP1B1, AP1G1, AP1M1, AP2A1, AP2B1, AP2M1, AP2S1, AP3B1, AP3D1, AP3S1, APEH, APEX1, API5, APLP2, APMAP, APOA1, APOB, APOE, APOH, APOL2, APOM, APP, APRT, ARCN1, ARF3, ARF4, ARF5, ARFGAP1, ARFGAP2, ARFGAP3, ARFGEF2, ARFIP1, ARG1, ARGLU1, ARHGAP1, ARHGAP17, ARHGAP18, ARHGDIA, ARHGEF1, ARHGEF10L, ARID1A, ARID3A, ARL6IP1, ARL6IP4, ARL6IP5, ARL8B, ARMC1, ARPC1A, ARPC1B, ARPC2, ARPC3, ARPC4, ARPC5, ARSA, ARSB, ASAH1, ASAH2B, ASF1B, ASGR1, ASGR2, ASL, ASNS, ASPH, ASPSCR1, ASS1, ATAD3A, ATAD3B, ATG3, ATIC, ATL2, ATP1A1, ATP1B1, ATP1B3, ATP2A2, ATP5F1A, ATP5F1B, ATP5F1C, ATP5F1D, ATP5F1E, ATP5IF1, ATP5MF, ATP5PB, ATP5PD, ATP5PO, ATP6V0D1, ATP6V1A, ATP6V1B2, ATP6V1C1, ATP6V1D, ATP6V1E1, ATP6V1G1, ATP6V1H, ATXN10, ATXN2, ATXN2L, AUH, AURKAIP1, AZGP1, B2M, BAG2, BAG6, BAIAP2, BANF1, BAX, BCAM, BCAP31, BCAS2, BCKDHA, BCKDHB, BCL2L1, BCL7A, BCL9L, BCLAF1, BHMT, BID, BKGD, BLMH, BLVRA, BMS1, BOP1, BPHL, BPIFB2, BPNT1, BRD4, BRIX1, BRK1, BSG, BST2, BTF3, BUB3, BUD31, BYSL, BZW1, BZW2, C1QBP, C1orf35, C2, C2orf72, C3, C4A, C4BPA, C8orf82, CABP7, CACNG6, CACTIN, CACYBP, CADM1, CALCOCO2, CALD1, CALM1, CALR, CALU, CAMK2D, CAMSAP3, CAND1, CANX, CAP1, CAPN1, CAPNS1, CAPRIN1, CAPZA1, CAPZA2, CAPZB, CARHSP1, CARM1, CARS1, CARS2, CASC3, CASP14, CASP3, CAST, CAT, CBR1, CBX1, CBX3, CBX5, CCAR1, CCAR2, CCDC22, CCDC47, CCDC50, CCDC6, CCDC86, CCN1, CCN2, CCNB1, CCT2, CCT3, CCT4, CCT5, CCT6A, CCT7, CCT8, CD109, CD151, CD2AP, CD2BP2, CD320, CD55, CD59, CD7, CD99, CDC37, CDC42, CDC5L, CDC73, CDH2, CDHR2, CDK1, CDK11B, CDK12, CDK5RAP1, CDK5RAP3, CDK6, CDKN2AIP, CDO1, CEACAM1, CELF1, CEMIP2, CENPV, CERS2, CES1, CES4A, CFI, CFL1, CFL2, CHAF1A, CHAMP1, CHCHD3, CHCHD6, CHD4, CHDH, CHERP, CHID1, CHMP1A, CHMP4B, CHORDC1, CIAO1, CIAPIN1, CIRSR, CKAP4, CKAP5, CKB, CLIC1, CLIC4, CLINT1, CLNS1A, CLPB, CLPP, CLPX, CLTA, CLTC, CLU, CLUH, CMBL, CMC1, CMYA5, CNBP, CNDP2, CNN2, CNN3, CNOT1, CNOT12, CNP, CNPY2, CNPY3, COA7, COASY, COBLL1, COG1, COG3, COG6, COIL, COL2A1, COLGALT1, COMT, COPA, COPB1, COPB2, COPE, COPG1, COPG2, COPS2, COPS3, COPS4, COPS7A, COPZ1, COQ8A, COQ9, CORO1B, CORO1C, COX4I1, COX5A, COX5B, COXFA4, CP, CPD, CPNE1, CPNE3, CPOX, CPPED1, CPQ, CPS1, CPSF1, CPSF2, CPSF3, CPSF6, CPSF7, CPT2, CPVL, CRAT, CREB1, CREG1, CRIP1, CRK, CRKL, CRNKL1, CROCC, CRTAP, CRYZ, CS, CSDE1, CSE1L, CSK, CSNK2A1, CSNK2A2, CSNK2B, CSRP1, CST3, CSTB, CSTF1, CSTF2, CSTF3, CTBP1, CTBS, CTCF, CTNNA1, CTNNB1, CTNNBL1, CTNND1, CTPS1, CTSA, CTSB, CTSC, CTSD, CTSH, CTTN, CUL4A, CUTA, CWC15, CWC22, CWC27, CXADR, CYB5A, CYB5R3, CYC1, CYCS, CYFIP1, CYP27A1, CYP51A1, DAG1, DAP3, DARS1, DARS2, DAXX, DAZAP1, DBN1, DBNL, DBT, DCD, DCK, DCPS, DCTN1, DCTN2, DCTPP1, DCUN1D1, DCXR, DDAH1, DDB1, DDI2, DDOST, DDT, DDX1, DDX17, DDX18, DDX19A, DDX19B, DDX21, DDX23, DDX27, DDX39B, DDX3X, DDX3Y, DDX41, DDX42, DDX46, DDX47, DDX5, DDX50, DDX56, DDX6, DECR1, DEK, DFFA, DHCR24, DHCR7, DHFR, DHRS2, DHRS4, DHX15, DHX30, DHX9, DIABLO, DIAPH1, DIRAS2, DKC1, DKK1, DLAT, DLD, DLG1, DLST, DMD, DNAJA1, DNAJA2, DNAJA3, DNAJB1, DNAJB11, DNAJC10, DNAJC11, DNAJC3, DNAJC7, DNAJC8, DNASE2, DNM1L, DNM2, DNPH1, DNTTIP2, DPF2, DPP3, DPP4, DPYSL2, DRG1, DSC1, DSG1, DSG2, DSP, DSTN, DTD1, DTYMK, DUSP3, DUSP9, DUT, DYNC1H1, DYNC1I2, DYNC1LI1, DYNC1LI2, DYNLL1, EARS2, EBAG9, EBNA1BP2, EBP, ECE1, ECH1, ECHDC1, ECHS1, ECI1, ECI2, EDC3, EDC4, EEA1, EEF1A1, EEF1B2, EEF1D, EEF1E1, EEF1G, EEF2, EFTUD2, EHD1, EHHADH, EIF1, EIF1AX, EIF2A, EIF2AK2, EIF2B3, EIF2S1, EIF2S2, EIF2S3, EIF3A, EIF3B, EIF3CL, EIF3D, EIF3E, EIF3F, EIF3G, EIF3H, EIF3I, EIF3J, EIF3K, EIF3L, EIF3M, EIF4A1, EIF4A2, EIF4A3, EIF4B, EIF4E, EIF4G1, EIF4G2, EIF4H, EIF5, EIF5A, EIF5B, EIF6, ELAVL1, ELOB, ELOC, ELOVL1, ELP1, EMC1, EMC2, EMG1, EMILIN1, EML4, ENDOG, ENO1, ENO2, ENO3, ENPP1, ENPP3, ENTPD2, ENTPD5, ENY2, EPB41, EPB41L2, EPCAM, EPDR1, EPHA2, EPHX1, EPN1, EPPK1, EPRS1, EPS15, EPS15L1, EPS8L2, ERAL1, ERAP1, ERC1, ERH, ERLEC1, ERLIN2, ERO1A, ERP29, ERP44, ESD, ESF1, ESRP2, ESYT1, ETF1, ETFA, ETFB, ETHE1, EWSR1, EXOSC10, EXOSC2, EXOSC3, EXOSC4, EXOSC5, EXOSC6, EXOSC8, EXOSC9, EZR, F11R, F2, FABP1, FABP5, FAF2, FAH, FAHD1, FAM114A1, FAM133B, FAM162A, FAM184B, FAM50A, FARP1, FARSA, FARSB, FASN, FASTKD4, FASTKD5, FAT1, FBL, FBXO2, FDFT1, FDPS, FDXR, FEN1, FERMT2, FGA, FGB, FGFR4, FGG, FH, FIP1L1, FKBP10, FKBP1A, FKBP2, FKBP3, FKBP4, FKBP5, FKBP8, FKBP9, FLG, FLG2, FLII, FLNA, FLNB, FLOT1, FLOT2, FMNL3, FMR1, FN1, FN3K, FNBP1L, FOXA1, FOXA2, FOXK2, FRAS1, FRG1, FSCN1, FTCD, FTH1, FTL, FTO, FTSJ3, FUBP1, FUBP3, FUCA1, FUCA2, FUS, FXR1, G3BP1, G3BP2, G6PD, GAA, GALE, GALK1, GALM, GALNS, GALNTL5, GALT, GAMT, GANAB, GAP43, GAPDH, GAPDHS, GAR1, GART, GATAD2A, GBA1, GBE1, GBF1, GCC1, GCC2, GCDH, GCLC, GCN1, GCSH, GDF15, GDI2, GEMIN5, GET3, GFM1, GFPT1, GFUS, GGH, GGT1, GIGYF2, GIPC2, GK, GLA, GLB1, GLDC, GLG1, GLMN, GLMP, GLO1, GLOD4, GLRX, GLRX3, GLRX5, GLS, GLUD1, GLUL, GMDS, GMFB, GMPPA, GMPPB, GMPR2, GMPS, GNA11, GNAI2, GNAI3, GNAS, GNB1, GNB2, GNE, GNG5, GNL1, GNL3, GNPDA1, GNPNAT1, GNS, GOLGA1, GOLGA2, GOLGA3, GOLGA4, GOLGB1, GOLPH3, GOPC, GORASP2, GOSR1, GOT1, GOT2, GPATCH8, GPC1, GPC3, GPC6, GPD1, GPHN, GPI, GPRC5C, GPT2, GRB2, GRHPR, GRN, GRPEL1, GRSF1, GRWD1, GSN, GSPT1, GSPT2, GSR, GSS, GSTA1, GSTK1, GSTM3, GSTO1, GTF2E1, GTF2I, GTF3C5, GUSB, H1-0, H1-2, H1-4, H1-5, H2AC11, H2AC21, H2AC6, H2AZ1, H2BC17, H2BC5, H3C1, H4C1, H6PD, HACL2, HADH, HADHA, HADHB, HAGH, HARS1, HAT1, HAX1, HBA1, HBD, HCFC1, HDAC1, HDGF, HDGFL2, HDHD3, HDLBP, HEATR1, HEBP1, HECTD1, HEXA, HEXB, HEXIM1, HGD, HGS, HIBADH, HIBCH, HINT1, HINT2, HK2, HLA-A, HLA-C, HM13, HMGB1, HMGB2, HMGCL, HMGCR, HMGCS1, HMOX2, HNF1A, HNF4A, HNMT, HNRNPA0, HNRNPA1, HNRNPA2B1, HNRNPA3, HNRNPAB, HNRNPC, HNRNPD, HNRNPDL, HNRNPF, HNRNPH1, HNRNPH2, HNRNPH3, HNRNPK, HNRNPL, HNRNPM, HNRNPR, HNRNPU, HNRNPUL1, HNRNPUL2, HOOK3, HP, HP1BP3, HPD, HRNR, HSD17B10, HSD17B12, HSD17B4, HSD17B8, HSDL2, HSP90AA1, HSP90AB1, HSP90B1, HSPA13, HSPA14, HSPA1A, HSPA1L, HSPA4, HSPA4L, HSPA5, HSPA8, HSPA9, HSPB1, HSPD1, HSPE1, HSPG2, HSPH1, HTATSF1, HTRA2, HUWE1, HYOU1, IARS1, IARS2, IBA57, ICAM1, IDH1, IDH2, IDH3A, IDH3B, IDI1, IGF2BP1, IGF2BP2, IGF2BP3, IGF2R, IGFBP1, IGSF1, IGSF8, IK, IKBIP, IL6ST, ILF2, ILF3, ILKAP, IMMT, IMP3, IMPDH2, IPO4, IPO5, IPO7, IPO9, IQGAP1, IQGAP2, IRF2BP1, IRF2BP2, ISOC1, ISOC2, IST1, ISY1, ISYNA1, ITGA1, ITGA2, ITGA6, ITGAV, ITGB1, ITGB5, ITIH2, ITPA, ITSN2, JAG1, JMJD6, JPT2, JUP, KANK1, KARS1, KATNAL2, KDM1A, KDM3B, KHDRBS1, KHDRBS3, KHSRP, KIF14, KIF22, KIF4A, KIF5B, KLC1, KLC4, KLK14, KNOP1, KPNA1, KPNA2, KPNA3, KPNA4, KPNB1, KPRP, KRT1, KRT10, KRT14, KRT16, KRT2, KRT23, KRT33A, KRT33B, KRT36, KRT5, KRT6B, KRT6C, KRT73, KRT75, KRT77, KRT78, KRT8, KRT80, KRT85, KRT86, KRT9, KTN1, KYAT3, KYNU, L1CAM, LAD1, LAMA5, LAMB1, LAMB2, LAMC1, LAMP1, LAMP2, LAMTOR1, LANCL1, LAP3, LARP1, LARP4, LARP4B, LARP7, LARS1, LARS2, LASP1, LBR, LDAH, LDHA, LDLR, LETM1, LGALS1, LGALS3BP, LGMN, LIG1, LIMA1, LIN7C, LIPA, LITAF, LLPH, LMAN1, LMAN2, LMNA, LMNB1, LMNB2, LMO7, LOC102724594, LONP1, LONP2, LPP, LRPAP1, LRPPRC, LRRC47, LRRC59, LRRFIP1, LSM12, LSM2, LSM4, LSM7, LSR, LSS, LTA4H, LUC7L, LUC7L2, LUC7L3, LYPLA1, LYRM7, LYZ, LZTS1, M6PR, MACROD1, MACROH2A1, MACROH2A2, MAD1L1, MAGED2, MAGOH, MAIP1, MAK16, MAN1A1, MAN2B1, MAN2B2, MANBA, MAOA, MAOB, MAP2K2, MAP2K3, MAP4, MAP4K4, MAPK1, MAPK14, MAPK3, MAPKAP1, MAPRE1, MAPRE2, MARCKS, MARCKSL1, MARS2, MAT1A, MAT2A, MAT2B, MATR3, MAVS, MBD3, MBNL1, MBNL2, MBNL3, MCAM, MCAT, MCCC1, MCCC2, MCM2, MCM3, MCM4, MCM5, MCM6, MCM7, MDH1, MDH2, ME2, MED20, MESD, METAP1, METAP2, MFN1, MGME1, MGST2, MIA3, MICOS13, MICU2, MIF, MINPP1, MIPEP, MKI67, MMUT, MNAT1, MOB4, MOGS, MORC2, MOV10, MPC2, MPDU1, MPHOSPH10, MPI, MPP7, MPST, MPZL1, MRE11, MRPL10, MRPL11, MRPL12, MRPL13, MRPL14, MRPL15, MRPL17, MRPL19, MRPL2, MRPL20, MRPL21, MRPL24, MRPL27, MRPL28, MRPL33, MRPL34, MRPL35, MRPL37, MRPL38, MRPL39, MRPL4, MRPL43, MRPL44, MRPL45, MRPL46, MRPL47, MRPL48, MRPL50, MRPL53, MRPL58, MRPS11, MRPS16, MRPS17, MRPS18B, MRPS18C, MRPS2, MRPS22, MRPS23, MRPS26, MRPS27, MRPS28, MRPS30, MRPS31, MRPS34, MRPS35, MRPS5, MRPS6, MRPS7, MRPS9, MRTO4, MSH2, MSH6, MTA1, MTAP, MTCH2, MTHFD1, MTHFD1L, MTHFD2, MTHFS, MTIF2, MTM1, MTPAP, MTPN, MTREX, MTTP, MTX1, MTX2, MVD, MVK, MYADM, MYBBP1A, MYDGF, MYG1, MYH10, MYH9, MYL12B, MYL6, MYLK, MYLK3, MYO18A, MYO1B, MYORG, NAA10, NAA15, NAAA, NAALADL1, NACA, NADK2, NAGA, NAGLU, NAGPA, NAMPT, NANS, NAP1L1, NAP1L4, NAPA, NARS1, NASP, NAT10, NAXE, NCAPH, NCBP1, NCKAP1, NCOA5, NCR3LG1, NCSTN, NDEL1, NDRG1, NDRG3, NDUFA10, NDUFA13, NDUFA2, NDUFA5, NDUFA7, NDUFA8, NDUFA9, NDUFB10, NDUFB4, NDUFB5, NDUFB9, NDUFS1, NDUFS2, NDUFS3, NDUFS5, NDUFS6, NDUFS8, NDUFV1, NDUFV2, NECTIN2, NEDD8, NELFE, NEO1, NEU1, NFKB1, NFS1, NHERF1, NHERF2, NHLRC3, NHP2, NIBAN2, NID1, NIF3L1, NIFK, NIPSNAP1, NKAP, NKTR, NME1, NME2, NMT1, NNT, NOA1, NOB1, NOC2L, NOC3L, NOL10, NOL11, NOL6, NOL7, NOLC1, NOMO2, NONO, NOP14, NOP16, NOP2, NOP56, NOP58, NOP9, NOSIP, NPC1, NPC2, NPEPPS, NPLOC4, NPM1, NPM3, NQO1, NRAS, NRBF2, NRBP1, NSDHL, NSF, NSFL1C, NSUN2, NSUN6, NT5DC1, NTMT1, NTPCR, NUBP2, NUBPL, NUCB1, NUCB2, NUCLEOLIN, NUDC, NUDT21, NUDT3, NUDT5, NUFIP2, NUMA1, NUMB, NUP107, NUP133, NUP153, NUP155, NUP205, NUP214, NUP35, NUP37, NUP43, NUP50, NUP54, NUP58, NUP62, NUP88, NUP93, NUP98, NUTF2, NXF1, OAT, OBSL1, OCIAD1, OGDH, OGFR, OGT, OLA1, OPA1, OPLAH, ORM1, OS9, OSBP, OSBPL9, OTUB1, OXSR1, P3H1, P3H3, P4HA1, P4HA2, P4HB, PA2G4, PABPC1, PABPC4, PABPN1, PACSIN2, PACSIN3, PAF1, PAFAH1B2, PAFAH1B3, PAH, PAICS, PAIP1, PAK1IP1, PAK2, PALMD, PAPSS1, PARK7, PARN, PARP1, PAX1, PBXIP1, PC, PCBD1, PCBP1, PCBP2, PCBP3, PCCA, PCCB, PCK2, PCM1, PCNA, PCNP, PCSK9, PCYOX1, PCYT1A, PCYT2, PDCD11, PDCD2L, PDCD5, PDCD6IP, PDE12, PDF, PDHA1, PDHB, PDHX, PDIA3, PDIA4, PDIA5, PDIA6, PDLIM1, PDLIM5, PDS5A, PDSS2, PDXDC1, PDXK, PDXP, PDZK1, PEBP1, PECR, PEG10, PEG3, PEPD, PES1, PFAS, PFDN2, PFKL, PFN1, PGAM1, PGAM5, PGD, PGK1, PGLS, PGM1, PGM2, PGM3, PGP, PGRMC1, PGRMC2, PHB1, PHB2, PHF10, PHF3, PHF5A, PHF8, PHGDH, PHLDA1, PHPT1, PHRF1, PHYHIPL, PICALM, PIN1, PIN4, PIP, PIP4K2B, PIP4P1, PIPOX, PISD, PITHD1, PITPNB, PITRM1, PKLR, PKM, PKP1, PKP2, PKP3, PKP4, PLA2G15, PLBD2, PLCG1, PLD3, PLEC, PLEKHA7, PLIN2, PLIN3, PLOD1, PLOD2, PLOD3, PLPBP, PLRG1, PLS1, PLS3, PLXNB1, PLXNB2, PMM2, PMPCA, PMPCB, PNISR, PNMA2, PNN, PNP, PNPO, PNPT1, POFUT1, POGLUT3, POLDIP2, POLDIP3, POLE3, POLR1C, POLR2C, POLR2E, PON2, POTEI, PPA1, PPA2, PPAT, PPIA, PPIB, PPID, PPIE, PPIF, PPIG, PPIL1, PPIL3, PPIL4, PPM1G, PPME1, PPP1CA, PPP1CB, PPP1CC, PPP1R10, PPP1R12A, PPP1R7, PPP2CA, PPP2R1A, PPP2R1B, PPP2R5D, PPP2R5E, PPP4C, PPP4R1, PPP5C, PPP6C, PPT1, PPT2, PQBP1, PRCP, PRDX1, PRDX2, PRDX3, PRDX4, PRDX5, PRDX6, PRKACA, PRKAR1A, PRKAR2A, PRKCA, PRKCI, PRKCSH, PRKDC, PRKRA, PRMT1, PRMT5, PRNP, PROX1, PRP4K, PRPF19, PRPF3, PRPF31, PRPF38A, PRPF38B, PRPF4, PRPF40A, PRPF6, PRPF8, PRPS1, PRPS2, PRPSAP1, PRRC1, PRRC2A, PRRC2C, PRSS8, PRXL2A, PSAP, PSAT1, PSIP1, PSMA1, PSMA2, PSMA3, PSMA4, PSMA5, PSMA6, PSMA7, PSMB1, PSMB2, PSMB3, PSMB4, PSMB5, PSMB6, PSMB7, PSMC1, PSMC2, PSMC3, PSMC4, PSMC5, PSMD1, PSMD10, PSMD11, PSMD12, PSMD13, PSMD14, PSMD2, PSMD3, PSMD4, PSMD5, PSMD6, PSMD7, PSMD8, PSME1, PSME2, PSME3, PSMF1, PSMG1, PSPC1, PSPH, PTBP1, PTBP2, PTBP3, PTCD3, PTGES2, PTGES3, PTK7, PTPN1, PTPN11, PTPRF, PTPRK, PTPRM, PTRH2, PUF60, PUM1, PUM2, PUS1, PUS7, PVR, PWP2, PYCR1, PYCR2, PYGB, PYGL, QDPR, QKI, QNG1, QPRT, QRICH1, QTRT1, RAB10, RAB11A, RAB14, RAB1A, RAB1B, RAB21, RAB2A, RAB5B, RAB5C, RAB7A, RABAC1, RABGAP1, RABGGTB, RABL6, RAC1, RACK1, RAD21, RAD23B, RAD50, RAE1, RAI14, RALY, RALYL, RAMAC, RAN, RANBP1, RANBP2, RANBP3, RANBP9, RANGAP1, RAP1B, RAP1GDS1, RARS1, RBBP4, RBBP6, RBBP7, RBM10, RBM12, RBM14, RBM15, RBM19, RBM22, RBM25, RBM3, RBM39, RBM4, RBM42, RBM6, RBM8A, RBMS1, RBMX, RBMX2, RBP4, RCC1, RCC2, RCL1, RCN1, RCN2, RDH11, RDH13, RDX, RECQL5, REEP5, REEP6, RELN, RETREG3, REXO2, RFC2, RFC3, RFC4, RHOA, RHOB, RIF1, RING1, RNASET2, RNF149, RNF181, RNH1, RNMT, RNPEP, RNPS1, RO60, ROBO1, ROCK2, RPA1, RPIA, RPL10, RPL10A, RPL11, RPL12, RPL13, RPL13A, RPL14, RPL15, RPL17, RPL18, RPL18A, RPL19, RPL21, RPL22, RPL23, RPL23A, RPL24, RPL26, RPL27, RPL27A, RPL28, RPL29, RPL3, RPL30, RPL31, RPL32, RPL34, RPL35, RPL35A, RPL36, RPL36AL, RPL37, RPL37A, RPL38, RPL39, RPL4, RPL5, RPL6, RPL7, RPL7A, RPL8, RPL9, RPLP0, RPLP1, RPLP2, RPN1, RPN2, RPRD1A, RPRD1B, RPRD2, RPS10, RPS11, RPS12, RPS13, RPS14, RPS15A, RPS16, RPS17, RPS18, RPS19, RPS2, RPS20, RPS21, RPS23, RPS24, RPS25, RPS26, RPS27, RPS27A, RPS27L, RPS28, RPS29, RPS3, RPS3A, RPS4X, RPS4Y1, RPS4Y2, RPS5, RPS6, RPS6KA1, RPS6KA2, RPS6KA3, RPS7, RPS8, RPS9, RPSA, RRBP1, RRM2, RRP1, RRP12, RRP1B, RRP9, RRS1, RSF1, RSL1D1, RSRC1, RSRC2, RTCB, RTKN, RTN4, RTRAF, RUFY1, RUVBL1, RUVBL2, S100A1, S100A6, S100P, SAE1, SAFB, SAFB2, SAMHD1, SAR1A, SAR1B, SARDH, SARNP, SARS2, SART1, SART3, SBDS, SCAF1, SCAF11, SCAF4, SCAF8, SCAMP2, SCAMP3, SCARB1, SCARB2, SCCPDH, SCD, SCFD1, SCO1, SCP2, SCRIB, SCRN1, SCYL1, SDC4, SDCBP, SDF2, SDF2L1, SDF4, SDHA, SDHB, SEC13, SEC23A, SEC23B, SEC23IP, SEC24A, SEC24B, SEC24C, SEC24D, SEC31A, SEC61A1, SEC61B, SEC61G, SEC62, SEH1L, SELENBP1, SERBP1, SERPINA1, SERPINA3, SERPINA5, SERPINB1, SERPINB6, SERPINB9, SERPINC1, SERPIND1, SERPINE1, SERPINF1, SERPINH1, SET, SEZ6L2, SF1, SF3A1, SF3A2, SF3A3, SF3B1, SF3B2, SF3B3, SF3B4, SF3B5, SFN, SFPQ, SFXN1, SGSH, SGTA, SH3BGRL3, SH3GL1, SH3GLB1, SHMT1, SHMT2, SHPK, SHTN1, SIAE, SIRAL1, SIRPA, SKP1, SLC16A1, SLC1A5, SLC25A1, SLC25A10, SLC25A12, SLC25A13, SLC25A22, SLC25A3, SLC25A5, SLC25A6, SLC2A1, SLC2A3, SLC2A6, SLC30A1, SLC31A1, SLC35B2, SLC35F6, SLC38A2, SLC38A3, SLC39A14, SLC39A4, SLC3A2, SLC4A1AP, SLC7A5, SLC7A8, SLCO4C1, SLIRP, SLTM, SMAP1, SMARCA1, SMARCA2, SMARCB1, SMARCC1, SMARCC2, SMARCD2, SMARCE1, SMC1A, SMC2, SMC3, SMC4, SMCHD1, SMN1, SMNDC1, SMS, SMU1, SMYD5, SNAP23, SND1, SNRNP200, SNRNP40, SNRNP70, SNRPA1, SNRPB, SNRPC, SNRPD1, SNRPD2, SNRPD3, SNRPE, SNRPF, SNRPG, SNTB1, SNTB2, SNU13, SNW1, SNX1, SNX12, SNX2, SNX3, SNX5, SNX6, SNX9, SOD1, SOD2, SON, SORBS3, SORD, SORL1, SOX9, SPAG7, SPAG9, SPATS2L, SPECC1L, SPOUT1, SPPL2A, SPR, SPTAN1, SPTBN1, SQLE, SQOR, SQSTM1, SRC, SREK1, SREK1IP1, SRM, SRP14, SRP19, SRP54, SRP68, SRP72, SRP9, SRPK1, SRPRA, SRRM1, SRRM2, SRRT, SRSF1, SRSF10, SRSF11, SRSF2, SRSF3, SRSF4, SRSF5, SRSF6, SRSF7, SRSF9, SS18, SS18L1, SSB, SSR3, SSR4, SSRP1, ST13, STAM, STARD10, STAT1, STAT3, STAU1, STIM1, STIP1, STK24, STK39, STK4, STMN1, STOM, STOML2, STRAP, STRBP, STRN3, STUB1, STX12, STX17, STX7, STXBP2, STXBP3, SUB1, SUCLA2, SUCLG1, SUCLG2, SUGT1, SULT1A1, SULT1A3, SULT2A1, SUMF1, SUMO1, SUMO2, SUOX, SUPT16H, SUPT5H, SUPT6H, SUPV3L1, SURF4, SURF6, SUSD2, SVIP, SWAP70, SYAP1, SYMPK, SYNCRIP, TACO1, TAF15, TAF5, TAGLN, TAGLN2, TALDO1, TAPBP, TARDBP, TARS1, TARS2, TBC1D10C, TBC1D4, TBCA, TBCEL, TBL3, TCEA1, TCEA3, TCERG1, TCF7, TCOF1, TCP1, TECR, TF, TFAM, TFB1M, TFG, TFPI, TFRC, TGFBI, TGFBR3, TGM2, THBS1, THOC1, THOC6, THOP1, THRAP3, THUMPD1, TIA1, TIAL1, TIMCC, TIMM44, TIMM50, TIMM8A, TJP1, TJP2, TKFC, TKT, TLN1, TM9SF2, TM9SF4, TMA16, TMBIM1, TMED10, TMED4, TMED7, TMED9, TMEM106B, TMEM123, TMEM263, TMEM64, TMOD3, TMPO, TMT1A, TMX2, TNPO1, TOLLIP, TOM1, TOMM34, TOMM40, TOMM70, TONSL, TOP1, TOP2A, TOR1AIP1, TOR1AIP2, TOR2A, TPD52L2, TPI1, TPM2, TPM3, TPM4, TPMT, TPP1, TPP2, TPR, TPT1, TPX2, TRA2A, TRA2B, TRAP1, TRIM24, TRIM25, TRIM28, TRIM71, TRIP11, TRMT1, TRMT10C, TRMT112, TRMT61A, TRUB1, TSFM, TSLIG3A, TSLIG3B, TSN, TSNAX, TSPAN3, TSPYL1, TSR1, TST, TTC1, TTC38, TTC4, TTLL12, TTN, TTYH3, TUBA1B, TUBA1C, TUBB, TUBB2A, TUBB3, TUBB4B, TUBG1, TUBGCP2, TWF1, TWF2, TXLNA, TXN, TXNDC11, TXNDC12, TXNDC17, TXNDC5, TXNL1, TXNRD1, TXNRD2, TYMP, U2AF2, U2SURP, UAP1, UBA1, UBA2, UBAP2, UBAP2L, UBE2D3, UBE2I, UBE2L3, UBE2M, UBE2N, UBE2O, UBE2V1, UBE2V2, UBFD1, UBQLN4, UBR7, UBTF, UBXN4, UCHL5, UFC1, UFD1, UFL1, UGDH, UGGT1, UGP2, UHRF1, UMPS, UNC45A, UPF1, UQCC2, UQCRC1, UQCRC2, UQCRFS1, UQCRH, UQCRQ, UROD, USO1, USP10, USP11, USP14, USP39, USP5, USP7, UTP14A, UTP18, UTP3, UTP4, UTRN, UXS1, VAMP8, VAPA, VAPB, VARS1, VASN, VASP, VAT1, VCL, VCP, VDAC1, VDAC2, VDAC3, VIL1, VIM, VKORC1, VPS13C, VPS26A, VPS35, VPS4A, VTA1, VTN, VWA1, WARS1, WASF2, WDFY1, WDR1, WDR12, WDR18, WDR33, WDR36, WDR43, WDR5, WDR75, WDR77, WLS, WRNIP1, WTAP, XPNPEP1, XPO1, XPO5, XPO7, XRCC1, XRCC5, XRCC6, XRN2, XTBD1, XYLB, YAP1, YARS1, YARS2, YBX1, YEATS4, YIPF5, YLPM1, YME1L1, YTHDC1, YTHDF2, YTHDF3, YWHAB, YWHAE, YWHAG, YWHAH, YWHAQ, YWHAZ, ZC3H13, ZC3H14, ZC3H15, ZC3H18, ZC3H4, ZC3HAV1, ZFPL1, ZFR, ZMPSTE24, ZMYM3, ZNF207, ZNF326, ZNF593, ZNF638, ZNFX1, ZRANB2, ZW10, ZYX
